Paper: PMC8213687 (part 1 of 2)
Gene lists read by software from the paper's tables and supplementary files (Rummagene). Names were converted to human gene symbols, whatever the organism studied; row order is not kept.

Column: 41598_2021_91742_MOESM5_ESM.xlsx-E_Eex_males-FDR_values_for_all_E_Eex_DEGs
Caption: Supplementary Table S4D
Genes (44): MT-ATP6, MT-ND1, MT-CO2, CSF3R, DNAH5, CXCL1, MT-ND3, PER3, JOSD2, GBP2, ADH1C, MT-ND5, MNDA, ANOS1, IFITM2, LPCAT1, MT-CO1, S100A8, RNASE1, NSUN7, UGT2A1, MUC15, HCLS1, TIMP1, ADAM28, MT-CO3, AKR1C2, ITGAX, LCN2, IGFBP5, NTS, TMEM176B, ADGRG3, SELL, MARCKSL1, MT-ND2, STEAP4, SLITRK6, HBB, PTAFR, HCAR3, CTXN1, BAIAP3, TMSB10

Column: 41598_2021_91742_MOESM5_ESM.xlsx-E_Eex_females-FDR_values_for_all_E_Eex_DEGs
Caption: Supplementary Table S4D
Genes (69): MIPOL1, S100A16, TPSAB1, ST8SIA4, RNASE1, CPA3, RAPGEFL1, S100A2, EPS8L1, FKBP5, FGFBP1, SERPINB2, OSBPL6, KLHL6, IGFBP3, KRT23, CELF2, KLF4, MUC5AC, GRAMD2A, ADH1C, C14orf132, TMEM45A, RNF145, STEAP4, HHLA2, MSLN, MICAL1, SGK1, CDC20B, ADPRS, TSC22D3, LPAR3, CLU, GSTA2, HCAR2, CD44, LTF, SUSD4, CEACAM6, SCGB1A1, FABP6, H2BC12, BIRC3, EPHX1, GPRC5A, PROS1, FHOD3, PRDX5, SNTB1, TPSB2, MUC4, MAOB, KCNE3, MT-ND2, ITGAX, ECRG4, GSN, CYP27A1, CCNA1, CYP2A13, HFE, MUC15, MYADM, TGM2, EMP1, HSD17B13, PTGFR, ANKRD18A

Column: 41598_2021_91742_MOESM7_ESM.xlsx-MT_median-96_genes_coding_for_mitochondrial_proteins
Caption: showed a significant but minor increase (1.1-fold) at a very low expression level (Table **S6**)  Supplementary Table S6
Genes (90): NDUFS7, MT-CO2, ATP5MC3, MT-ND5, NDUFS6, COX6B1, NDUFB6, ATP5F1D, MT-ND2, UQCRFS1, COX4I1, NDUFA9, NDUFC2, COX5B, ATP5MC2, NDUFB4, ATP5PD, MT-ND1, MT-ND4, NDUFB2, COX5A, ATP5MF, ATP5MG, COXFA4, ATP5PB, NDUFS5, NDUFAB1, NDUFA12, MT-ATP8, UQCR11, COX7A2, ATP5MC1, UQCRC2, NDUFA13, CYC1, NDUFA10, NDUFV1, ATP5F1E, NDUFV3, ATP5F1C, NDUFS1, COX6C, NDUFA1, COX7B, SDHC, COX8A, UQCRQ, NDUFB1, MT-ND4L, COX7A1, UQCRH, NDUFB10, ATP5ME, NDUFA7, MT-ND6, MT-ND3, MT-CO1, NDUFB9, MT-ATP6, NDUFA5, ATP5PF, UQCR10, NDUFA11, NDUFC1, MT-CO3, ATP5F1A, NDUFA3, COX7C, NDUFA2, NDUFS4, ATP5PO, NDUFB11, COX6A1, NDUFS8, NDUFS3, UQCRC1, NDUFA8, UQCRB, MT-CYB, SDHA, SDHB, NDUFB7, NDUFV2, NDUFS2, ATP5F1B, COX6B2, NDUFA6, ATP5IF1, NDUFB3, NDUFB5

Column: 41598_2021_91742_MOESM3_ESM.xlsx-Hoja1-Table_S4B_genes_common_for_E_and_A
Caption: Supplementary Table S4B
Genes (81): SCGB1A1, CXCR4, EPB41L2, MFSD2A, UPK1B, S100P, IER3, SGK1, PROS1, TLR2, ISLR, FCGR2A, FMO2, GSTA2, SLC26A4, CEACAM5, TMEM178A, PRR4, SERPINA3, S100A14, MUC4, KRT6A, FXYD1, CES1, CXCL8, FHOD3, TNS3, HSD17B13, CLDN8, MAOB, CORO2B, COXFA4L3, CA12, DUOX2, GBP5, FGFBP1, TFCP2L1, FOLR1, WNT5B, THBS1, IRAK3, GALM, PSCA, DPP4, SLC5A8, C16orf89, NKX3-1, SCARA3, SAT1, SAA1, SEC14L3, FKBP5, MT1G, ITGA6, RARRES1, LCP2, IDO1, SLA, MUC13, MGP, LTF, SLC26A2, PTN, CCDC81, TCN1, IRS2, CSTA, RGS2, BIRC3, ADGRF5, S100A9, SOCS3, MXD1, CYP2A13, PTGFR, FUT3, ATP6V1B1, CD163, SAA2, FUT2, AZGP1

Column: 41598_2021_91742_MOESM3_ESM.xlsx-Hoja1-Unnamed_2
Caption: Supplementary Table S4B
Genes (36): AKR1C2, GPT2, PARM1, SLC5A8, SLC26A2, ANXA3, IRAK3, FUT2, UPK1B, S100A14, DPYSL3, SRPX2, TM4SF1, MFSD2A, TCN1, SLIT2, CCDC81, CYP1B1, DPP4, TFCP2L1, WNT5B, TNC, KCNA1, FUT3, DGKA, BPIFB2, LMO3, CEACAM5, AZGP1, GALNT5, TNS3, S100P, SERPINB5, CCDC8, CA12, DSC3

Column: 41598_2021_91742_MOESM4_ESM.xlsx-E_A_male-Unnamed_0
Caption: are the unique DEGs in either E and A sub-phenotypes of COPD (see Table **S4**)  Supplementary Table S4C
Genes (7): RPLP1, NTS, TNC, FCGRT, ADH1C, ECRG4, STEAP4

Column: 41598_2021_91742_MOESM4_ESM.xlsx-E_A_male-Unnamed_12
Caption: are the unique DEGs in either E and A sub-phenotypes of COPD (see Table **S4**)  Supplementary Table S4C
Genes (16): GBP3, ECRG4, RPLP2, UGT2A1, TNC, NHERF2, HSPB1, RPLP1, CIMIP2A, CKB, FOS, NTS, SLITRK6, HBB, MSMB, PPDPF

Column: 41598_2021_91742_MOESM4_ESM.xlsx-E_A_male-Unnamed_24
Caption: are the unique DEGs in either E and A sub-phenotypes of COPD (see Table **S4**)  Supplementary Table S4C
Genes (27): MGMT, TNC, SERPINB3, RDH10, SERPINB2, SERPINB11, SPP1, NAMPT, MT-ND3, CHLSN, S100A8, CD44, BCAM, SELL, HBB, DUSP5, PTPRC, CRIP1, CAPS, MT-CO2, NTS, CXCL1, RPS17, RNASE1, SSBP4, PIK3AP1, KRT13

Column: 41598_2021_91742_MOESM4_ESM.xlsx-E_A_male-Unnamed_36
Caption: are the unique DEGs in either E and A sub-phenotypes of COPD (see Table **S4**)  Supplementary Table S4C
Genes (43): DUSP5, MT-CO2, SELL, RDH10, STEAP4, ADH1C, FOS, BCAM, SERPINB2, SERPINB3, PPDPF, TNC, PIK3AP1, NAMPT, PTPRC, ECRG4, MSMB, CAPS, CKB, CXCL1, S100A8, HBB, RNASE1, SERPINB11, GBP3, SPP1, UGT2A1, RPLP1, RPS17, KRT13, CHLSN, NTS, SLITRK6, CIMIP2A, CRIP1, RPLP2, NHERF2, FCGRT, CD44, MT-ND3, HSPB1, SSBP4, MGMT

Column: 41598_2021_91742_MOESM4_ESM.xlsx-E_A_male-Unnamed_39
Caption: are the unique DEGs in either E and A sub-phenotypes of COPD (see Table **S4**)  Supplementary Table S4C
Genes (21): DMXL2, MT-ND2, MUC15, MT-CO2, KLHL6, AGBL2, CYP2F1, STEAP4, ANXA3, IGFBP5, ADAM28, NSUN7, TIMP1, MT-ND1, DNAH5, IFITM2, CEP290, CAPS2, SLC6A14, MDN1, NEK6

Column: 41598_2021_91742_MOESM4_ESM.xlsx-E_A_male-Unnamed_51
Caption: are the unique DEGs in either E and A sub-phenotypes of COPD (see Table **S4**)  Supplementary Table S4C
Genes (30): RDH10, CHST6, ETFB, NTS, SLITRK6, ANOS1, RPL8, LCN2, TNC, CSF3R, RPLP1, MT-ND1, AKR1C2, MT-CO3, F3, MT-CO2, MT-ND5, MT-ATP6, MT-CO1, IFITM2, FAU, PER3, TIMP1, TSC22D3, KLF9, SSR4, HCLS1, CLU, MARCKSL1, CD55

Column: 41598_2021_91742_MOESM4_ESM.xlsx-E_A_male-Unnamed_63
Caption: are the unique DEGs in either E and A sub-phenotypes of COPD (see Table **S4**)  Supplementary Table S4C
Genes (45): SERPINB11, MT-CO1, MNDA, BAIAP3, UTP20, MT-ND5, PTAFR, NTN4, CX3CL1, MGMT, HCAR3, FER1L6, ITGAX, SELL, F3, ATF3, TNC, CAPS, KLF4, ETS2, LPCAT1, ADGRG3, MT-ND1, FOSL2, APRT, GBP2, MT-CO2, CHLSN, HCAR2, HCLS1, CTXN1, CD36, TMSB10, GALNT4, MT-ND3, PKP2, TM4SF1, IFITM2, NOP53, EDEM3, TMEM176B, POC1B-GALNT4, SLC6A14, JOSD2, ITPRID2

Column: 41598_2021_91742_MOESM4_ESM.xlsx-E_A_male-Unnamed_75
Caption: are the unique DEGs in either E and A sub-phenotypes of COPD (see Table **S4**)  Supplementary Table S4C
Genes (83): STEAP4, TIMP1, SSR4, NSUN7, DMXL2, LPCAT1, MUC15, SELL, CX3CL1, POC1B-GALNT4, TNC, TMSB10, HCLS1, ETS2, HCAR3, CHST6, MARCKSL1, FAU, IFITM2, HCAR2, NEK6, LCN2, UTP20, KLF4, NTN4, AKR1C2, FOSL2, ANXA3, PKP2, TSC22D3, F3, KLF9, DNAH5, CD55, MT-ND3, PER3, MT-ND2, MT-ATP6, EDEM3, GALNT4, CLU, CD36, KLHL6, RPL8, NOP53, ATF3, MT-CO2, CSF3R, FER1L6, GBP2, MGMT, PTAFR, MT-CO3, SERPINB11, MDN1, CEP290, ANOS1, MT-ND5, MT-ND1, IGFBP5, ADAM28, RPLP1, ETFB, MT-CO1, SLITRK6, AGBL2, CAPS2, ITPRID2, BAIAP3, CAPS, ITGAX, CTXN1, NTS, RDH10, APRT, SLC6A14, TMEM176B, JOSD2, CYP2F1, ADGRG3, MNDA, CHLSN, TM4SF1

Column: 41598_2021_91742_MOESM4_ESM.xlsx-E_A_male-Unnamed_79
Caption: are the unique DEGs in either E and A sub-phenotypes of COPD (see Table **S4**)  Supplementary Table S4C
Genes (113): F3, CLU, TMSB10, GBP3, MT-CO1, CHLSN, KLF4, RNASE1, NTS, SSBP4, DNAH5, MT-ND1, SLITRK6, DUSP5, ADAM28, FER1L6, HSPB1, CAPS, ADH1C, NHERF2, ANXA3, EDEM3, CRIP1, FOS, PPDPF, STEAP4, PKP2, FOSL2, KRT13, ECRG4, MSMB, UGT2A1, KLF9, ITPRID2, KLHL6, CX3CL1, CXCL1, CD55, ANOS1, UTP20, TIMP1, MT-ND3, ETFB, BCAM, HBB, CHST6, CD36, ATF3, LCN2, NOP53, MT-CO2, ADGRG3, GALNT4, HCAR2, APRT, ETS2, MT-ND2, SPP1, NSUN7, MGMT, AGBL2, PER3, MDN1, RPLP1, TSC22D3, SLC6A14, CKB, LPCAT1, RPLP2, CYP2F1, RPS17, S100A8, SERPINB2, FAU, MUC15, RPL8, NTN4, SELL, CTXN1, SERPINB3, CAPS2, HCLS1, PIK3AP1, JOSD2, AKR1C2, NAMPT, MT-ATP6, TM4SF1, MT-ND5, TMEM176B, IGFBP5, CEP290, NEK6, MNDA, CSF3R, ITGAX, SERPINB11, DMXL2, PTAFR, IFITM2, SSR4, CD44, PTPRC, GBP2, TNC, RDH10, MARCKSL1, FCGRT, POC1B-GALNT4, BAIAP3, CIMIP2A, MT-CO3, HCAR3

Column: 41598_2021_91742_MOESM4_ESM.xlsx-E_A_male-Unnamed_82
Caption: are the unique DEGs in either E and A sub-phenotypes of COPD (see Table **S4**)  Supplementary Table S4C
Genes (76): HCLS1, GBP3, GBP2, F3, TMSB10, TIMP1, AGBL2, SPP1, FER1L6, NAMPT, DUSP5, CEP290, KRT13, DMXL2, S100A8, KLHL6, CAPS2, TMEM176B, GALNT4, CD44, SELL, ITGAX, MSMB, RDH10, PIK3AP1, BAIAP3, NTN4, TM4SF1, IFITM2, LCN2, RNASE1, ETS2, TNC, MT-CO3, EDEM3, FOS, MARCKSL1, KLF9, MT-CO1, FOSL2, MT-ND1, MT-ATP6, PKP2, CXCL1, ADGRG3, CD55, MNDA, SLC6A14, MT-ND2, HCAR3, JOSD2, PTAFR, NEK6, LPCAT1, KLF4, CSF3R, UTP20, ANXA3, SERPINB3, SERPINB2, MT-CO2, PTPRC, AKR1C2, TSC22D3, ATF3, POC1B-GALNT4, MT-ND5, HBB, HCAR2, CTXN1, CHST6, ITPRID2, CD36, MT-ND3, SERPINB11, MDN1

Column: 41598_2021_91742_MOESM4_ESM.xlsx-E_A_male-Unnamed_85
Caption: are the unique DEGs in either E and A sub-phenotypes of COPD (see Table **S4**)  Supplementary Table S4C
Genes (37): ECRG4, PPDPF, ANOS1, CYP2F1, RPLP2, CRIP1, NHERF2, NSUN7, CHLSN, IGFBP5, PER3, STEAP4, CLU, RPS17, ETFB, BCAM, CIMIP2A, FCGRT, MGMT, CKB, RPL8, HSPB1, MUC15, NOP53, SSBP4, CAPS, ADH1C, CX3CL1, SSR4, SLITRK6, RPLP1, NTS, FAU, ADAM28, UGT2A1, DNAH5, APRT

Column: 41598_2021_91742_MOESM4_ESM.xlsx-E_A_male-Unnamed_87
Caption: are the unique DEGs in either E and A sub-phenotypes of COPD (see Table **S4**)  Supplementary Table S4C
Genes (8): MUC15, ITPRID2, ADH1C, ITGAX, POC1B-GALNT4, GALNT4, STEAP4, RNASE1

Column: 41598_2021_91742_MOESM4_ESM.xlsx-E_A_male-10_nuclear_encoded_genes_randomly_selected_from_altogether_82_genes
Caption: are the unique DEGs in either E and A sub-phenotypes of COPD (see Table **S4**)  Supplementary Table S4C
Genes (9): ATP5MF, NDUFB10, UQCRC1, COX6B2, NDUFC1, UQCRB, COX7B, SDHB, COX6A1

Column: 41598_2021_91742_MOESM4_ESM.xlsx-E_A_females-ctl_vs_E_lower
Caption: are the unique DEGs in either E and A sub-phenotypes of COPD (see Table **S4**)  Supplementary Table S4C
Genes (13): CEACAM6, MAOB, TMEM45A, KCNE3, PROS1, GSTA2, KLF4, CD44, BST2, GPRC5A, EPHX1, SCGB1A1, PRDX5

Column: 41598_2021_91742_MOESM4_ESM.xlsx-E_A_females-ctl_vs_E_median
Caption: are the unique DEGs in either E and A sub-phenotypes of COPD (see Table **S4**)  Supplementary Table S4C
Genes (26): ST8SIA4, MAOB, EPS8L1, OSBPL6, MUC15, SERPINB2, CLU, CPA3, TSC22D3, TMEM45A, HHLA2, ADH1C, PROS1, FKBP5, UNC93B1, CD44, SCGB1A1, RNASE1, PTGFR, FABP6, ECRG4, GSTA2, MSLN, S100A16, GPRC5A, CDC20B

Column: 41598_2021_91742_MOESM4_ESM.xlsx-E_A_females-ctl_vs_E_upper
Caption: are the unique DEGs in either E and A sub-phenotypes of COPD (see Table **S4**)  Supplementary Table S4C
Genes (31): TPSAB1, RAPGEFL1, HCAR2, LTF, CCNA1, ST8SIA4, CELF2, SGK1, ITGAX, SCGB1A1, MYADM, FGFBP1, GPRC5A, EPS8L1, SERPINB2, PROS1, FHOD3, MICAL1, CD44, IGFBP3, CDC20B, TSC22D3, FKBP5, PTGFR, TMEM45A, ANKRD18A, TPSB2, ENPP3, EMP1, ADPRS, CYP2A13

Column: 41598_2021_91742_MOESM4_ESM.xlsx-E_A_females-ctl_vs_E_all
Caption: are the unique DEGs in either E and A sub-phenotypes of COPD (see Table **S4**)  Supplementary Table S4C
Genes (51): ECRG4, ANKRD18A, RNASE1, FHOD3, KLF4, MYADM, ENPP3, S100A16, SGK1, ADH1C, RAPGEFL1, MUC15, HHLA2, UNC93B1, ADPRS, CD44, TPSB2, FABP6, CELF2, PRDX5, PTGFR, IGFBP3, OSBPL6, GPRC5A, MSLN, FKBP5, CPA3, EPHX1, FGFBP1, CCNA1, GSTA2, CDC20B, BST2, PROS1, TPSAB1, ITGAX, CYP2A13, MICAL1, TSC22D3, HCAR2, EMP1, CEACAM6, TMEM45A, SERPINB2, EPS8L1, SCGB1A1, KCNE3, LTF, ST8SIA4, CLU, MAOB

Column: 41598_2021_91742_MOESM4_ESM.xlsx-E_A_females-ctl_vs_Eex_lower
Caption: are the unique DEGs in either E and A sub-phenotypes of COPD (see Table **S4**)  Supplementary Table S4C
Genes (18): TMEM181, CEMIP2, S100A16, MIPOL1, MAOB, CD44, GALNT4, HEATR5A, CPA3, DSG2, SH3D19, ITPRID2, POC1B-GALNT4, ENTPD4, SUSD4, KRT23, ADAM9, GSTA2

Column: 41598_2021_91742_MOESM4_ESM.xlsx-E_A_females-ctl_vs_Eex_median
Caption: are the unique DEGs in either E and A sub-phenotypes of COPD (see Table **S4**)  Supplementary Table S4C
Genes (16): OSBPL6, PTGFR, KRT23, MUC15, FKBP5, STEAP4, MUC5AC, ADH1C, SCGB1A1, CPA3, SGK1, FABP6, LPAR3, PROS1, EPS8L1, TMEM45A

Column: 41598_2021_91742_MOESM4_ESM.xlsx-E_A_females-ctl_vs_Eex_upper
Caption: are the unique DEGs in either E and A sub-phenotypes of COPD (see Table **S4**)  Supplementary Table S4C
Genes (19): EPS8L1, RNF145, C14orf132, SNTB1, IGFBP3, HCAR2, RAPGEFL1, BIRC3, MUC4, SERPINB2, PROS1, TPSAB1, TSC22D3, ST8SIA4, GRAMD2A, H2BC12, FKBP5, HFE, GSN

Column: 41598_2021_91742_MOESM4_ESM.xlsx-E_A_females-ctl_vs_Eex_all
Caption: are the unique DEGs in either E and A sub-phenotypes of COPD (see Table **S4**)  Supplementary Table S4C
Genes (48): S100A16, IGFBP3, GALNT4, CEMIP2, GSTA2, DSG2, MUC4, ADAM9, SCGB1A1, STEAP4, GRAMD2A, BIRC3, TPSAB1, POC1B-GALNT4, HEATR5A, HFE, MUC15, ITPRID2, FABP6, EPS8L1, SNTB1, CD44, CPA3, SH3D19, RAPGEFL1, RNF145, MUC5AC, KRT23, ADH1C, ST8SIA4, PTGFR, ENTPD4, TSC22D3, OSBPL6, SUSD4, HCAR2, LPAR3, GSN, SGK1, FKBP5, TMEM45A, SERPINB2, MAOB, H2BC12, MIPOL1, PROS1, C14orf132, TMEM181

Column: 41598_2021_91742_MOESM4_ESM.xlsx-E_A_females-ctl_vs_E_all_ctl_vs_Eex_all
Caption: are the unique DEGs in either E and A sub-phenotypes of COPD (see Table **S4**)  Supplementary Table S4C
Genes (76): CD44, SNTB1, ANKRD18A, MSLN, MUC15, EPHX1, DSG2, SCGB1A1, GSN, SUSD4, TSC22D3, RNF145, SH3D19, KCNE3, GRAMD2A, CDC20B, ADH1C, MAOB, GALNT4, ST8SIA4, PTGFR, ITPRID2, POC1B-GALNT4, ADPRS, CYP2A13, MUC5AC, KRT23, OSBPL6, SGK1, FHOD3, CPA3, FKBP5, CEACAM6, TMEM45A, MYADM, FGFBP1, BIRC3, HEATR5A, MICAL1, HCAR2, HHLA2, PROS1, BST2, UNC93B1, IGFBP3, EMP1, CLU, S100A16, C14orf132, MIPOL1, PRDX5, FABP6, GSTA2, ENTPD4, KLF4, MUC4, GPRC5A, STEAP4, CCNA1, ADAM9, TPSAB1, H2BC12, CELF2, TMEM181, CEMIP2, ENPP3, HFE, ITGAX, LPAR3, TPSB2, SERPINB2, LTF, RAPGEFL1, RNASE1, EPS8L1, ECRG4

Column: 41598_2021_91742_MOESM4_ESM.xlsx-E_A_females-ctl_vs_E_all_Eex_all
Caption: are the unique DEGs in either E and A sub-phenotypes of COPD (see Table **S4**)  Supplementary Table S4C
Genes (50): KLF4, FGFBP1, BIRC3, CPA3, TSC22D3, HEATR5A, ADAM9, ITGAX, H2BC12, FKBP5, CD44, MSLN, MYADM, CDC20B, TPSB2, TPSAB1, EMP1, MICAL1, SH3D19, KCNE3, GALNT4, ENTPD4, CEACAM6, MUC4, RNF145, CEMIP2, HCAR2, GPRC5A, ANKRD18A, RAPGEFL1, SERPINB2, ADPRS, DSG2, S100A16, IGFBP3, TMEM181, CCNA1, KRT23, ENPP3, GRAMD2A, RNASE1, ITPRID2, EPS8L1, POC1B-GALNT4, SGK1, HFE, GSN, CELF2, BST2, MUC5AC

Column: 41598_2021_91742_MOESM4_ESM.xlsx-E_A_females-ctl_vs_E_all_Eex_all_1
Caption: are the unique DEGs in either E and A sub-phenotypes of COPD (see Table **S4**)  Supplementary Table S4C
Genes (26): HHLA2, LPAR3, OSBPL6, CLU, ECRG4, C14orf132, ADH1C, GSTA2, LTF, TMEM45A, MUC15, CYP2A13, ST8SIA4, MAOB, EPHX1, SCGB1A1, MIPOL1, STEAP4, FABP6, FHOD3, PTGFR, PRDX5, SNTB1, PROS1, SUSD4, UNC93B1

Column: 41598_2021_91742_MOESM4_ESM.xlsx-mild_mix_male-ctl_vs_mild_25; 41598_2021_91742_MOESM2_ESM.xlsx-mild_mix_male-ctl_vs_mild_25
Caption: are the unique DEGs in either E and A sub-phenotypes of COPD (see Table **S4**)  Supplementary Table S4C
Genes (42): CCDC81, ASTN2, SEC14L3, UPK1B, FXYD1, SCGB1A1, HSD17B13, CA12, MAOB, CEACAM5, FHOD3, FABP6, CLDN8, SAA1, MSLN, SLC23A1, CYP2A13, TNC, LTF, CYP2F1, FOLR1, SCGB3A1, CXCL8, ECRG4, C16orf89, CYP1B1, FUT3, CES1, PROS1, FMO2, S100A2, MUC13, GSTA2, CEACAM6, BST2, SLC5A8, PTGFR, CORO2B, MFSD2A, LMO3, CLU, JPT1

Column: 41598_2021_91742_MOESM4_ESM.xlsx-mild_mix_male-ctl_vs_mild_50; 41598_2021_91742_MOESM2_ESM.xlsx-mild_mix_male-ctl_vs_mild_50
Caption: are the unique DEGs in either E and A sub-phenotypes of COPD (see Table **S4**)  Supplementary Table S4C
Genes (26): TNC, CYP2A13, MUC13, UPK1B, SAA1, SCGB1A1, TCN1, HSD17B13, ECRG4, SAA2, SCGB3A1, BST2, ADGRF5, FGFBP1, CA12, SEC14L3, SLC5A8, APBB1, CEACAM5, LTF, CLDN8, CCDC81, IRAK3, FHOD3, AZGP1, CXCL8

Column: 41598_2021_91742_MOESM4_ESM.xlsx-mild_mix_male-ctl_vs_mild_75; 41598_2021_91742_MOESM2_ESM.xlsx-mild_mix_male-ctl_vs_mild_75
Caption: are the unique DEGs in either E and A sub-phenotypes of COPD (see Table **S4**)  Supplementary Table S4C
Genes (56): NDNF, TFCP2L1, SERPINA3, IER3, SERPINB2, SEC14L3, SNTB1, SLC5A8, TCN1, SAA2, CYP2A13, SERPINB7, PSCA, IFITM2, CEACAM5, SGK1, CLDN10, ADGRF5, CLDN8, SERPINB4, FUT3, METRN, ATP6V1B1, FGFBP1, COXFA4L3, MARCKSL1, PTN, LCP2, SAA1, ISLR, DPYSL3, FKBP5, IDO1, NKX3-1, SCGB3A1, MUC13, TP53INP2, CA12, HSD17B13, LTF, SLA, IL1RN, S100A16, SLIT2, BPIFB2, AZGP1, KRT6A, UPK1B, CARS1, MGP, CYP1B1, FHOD3, CXCL8, SCGB1A1, TNFRSF1B, KRT13

Column: 41598_2021_91742_MOESM4_ESM.xlsx-mild_mix_male-ctl_vs_mild_all; 41598_2021_91742_MOESM2_ESM.xlsx-mild_mix_male-ctl_vs_mild_all
Caption: are the unique DEGs in either E and A sub-phenotypes of COPD (see Table **S4**)  Supplementary Table S4C
Genes (83): SNTB1, PTGFR, CORO2B, SERPINA3, TP53INP2, METRN, FHOD3, MSLN, JPT1, SAA1, S100A16, S100A2, TFCP2L1, IRAK3, CA12, IL1RN, SLA, SERPINB7, SCGB3A1, CCDC81, APBB1, KRT13, C16orf89, MAOB, AZGP1, FOLR1, SEC14L3, CEACAM6, SLC23A1, CLDN8, HSD17B13, LTF, SERPINB4, SAA2, GSTA2, SCGB1A1, FKBP5, ISLR, CLDN10, SGK1, MARCKSL1, FABP6, SLIT2, SERPINB2, CYP2F1, FUT3, ADGRF5, PTN, ATP6V1B1, ECRG4, TNC, BPIFB2, CEACAM5, DPYSL3, LMO3, CYP1B1, MGP, COXFA4L3, CARS1, CXCL8, CES1, BST2, MFSD2A, TCN1, PROS1, FMO2, LCP2, IER3, ASTN2, KRT6A, CYP2A13, IFITM2, NKX3-1, IDO1, PSCA, MUC13, NDNF, FGFBP1, TNFRSF1B, CLU, FXYD1, SLC5A8, UPK1B

Column: 41598_2021_91742_MOESM4_ESM.xlsx-mild_mix_male-ctl_vs_mildEx_25; 41598_2021_91742_MOESM2_ESM.xlsx-mild_mix_male-ctl_vs_mildEx_25
Caption: are the unique DEGs in either E and A sub-phenotypes of COPD (see Table **S4**)  Supplementary Table S4C
Genes (40): EFEMP1, CYP2A13, CES1, SCGB1A1, C14orf132, TNS3, FHOD3, UPK1B, CEACAM5, CLDN8, CA12, MUC4, LMO3, FOLR1, CLU, OSBPL6, PROS1, SNTB1, PARM1, SLC5A8, HSD17B13, FMO2, CYP2F1, ECRG4, ASTN2, DNAAF8, SLC23A1, TNC, CORO2B, CXCL8, CCDC81, PTGFR, BST2, LTF, SCARA3, C16orf89, FXYD1, SEC14L3, MUC13, GSTA2

Column: 41598_2021_91742_MOESM4_ESM.xlsx-mild_mix_male-ctl_vs_mildEx_50; 41598_2021_91742_MOESM2_ESM.xlsx-mild_mix_male-ctl_vs_mildEx_50
Caption: are the unique DEGs in either E and A sub-phenotypes of COPD (see Table **S4**)  Supplementary Table S4C
Genes (27): IRAK3, FOLR1, WSB1, SEC14L3, BST2, CXCL8, FHOD3, SERPINB5, CEACAM5, CLDN8, MUC13, HSD17B13, DPYSL3, SAA1, CYP2A13, SLC5A8, SAA2, SCGB1A1, TNC, SLC26A2, TCN1, SERPINB4, CA12, FGFBP1, GAS6, UPK1B, CCDC81

Column: 41598_2021_91742_MOESM4_ESM.xlsx-mild_mix_male-ctl_vs_mildEx_75; 41598_2021_91742_MOESM2_ESM.xlsx-mild_mix_male-ctl_vs_mildEx_75
Caption: are the unique DEGs in either E and A sub-phenotypes of COPD (see Table **S4**)  Supplementary Table S4C
Genes (59): IFITM2, PRR4, CYP2A13, MUC13, COXFA4L3, RARRES1, AZGP1, MXD1, CLDN8, MGP, SLC5A8, ATP6V1B1, TMEM213, PSCA, CA12, DPYSL3, CLDN10, TCN1, CEACAM5, IFIT3, SCGB1A1, PTN, NKX3-1, UPK1B, SLA, SERPINA3, SCGB3A1, IDO1, METRN, HSD17B13, FGFBP1, IRS2, SAA2, BPIFB2, ADGRF5, WIPF1, GAS6, SAT1, CXCL8, PTAFR, S100A16, TFCP2L1, PIEZO2, IER3, PNMA8A, LCP2, PPP1R18, NDNF, SLIT2, MIA, SOCS3, GBP5, FKBP5, SGK1, TNS3, KRT6A, DPP4, SAA1, SERPINB4

Column: 41598_2021_91742_MOESM4_ESM.xlsx-mild_mix_male-ctl_vs_mildEx_all; 41598_2021_91742_MOESM2_ESM.xlsx-mild_mix_male-ctl_vs_mildEx_all
Caption: are the unique DEGs in either E and A sub-phenotypes of COPD (see Table **S4**)  Supplementary Table S4C
Genes (92): SLC23A1, COXFA4L3, CCDC81, PNMA8A, SCARA3, DPYSL3, IFITM2, PIEZO2, CA12, IFIT3, PROS1, FOLR1, DPP4, MIA, RARRES1, MXD1, MUC4, SLC5A8, LTF, SOCS3, CLDN8, CLDN10, CYP2A13, HSD17B13, UPK1B, FGFBP1, IER3, PPP1R18, ADGRF5, PSCA, TNC, FHOD3, SNTB1, CXCL8, ECRG4, GAS6, LMO3, SAA2, PRR4, SAA1, CES1, AZGP1, SGK1, SERPINA3, SAT1, SERPINB4, SCGB3A1, FMO2, IDO1, TNS3, SLC26A2, PARM1, METRN, MGP, FKBP5, SLA, SEC14L3, SCGB1A1, BPIFB2, WIPF1, IRAK3, WSB1, GSTA2, CORO2B, OSBPL6, SLIT2, SERPINB5, ATP6V1B1, NDNF, TCN1, CYP2F1, GBP5, C16orf89, ASTN2, EFEMP1, PTAFR, C14orf132, LCP2, DNAAF8, FXYD1, TFCP2L1, CLU, PTGFR, IRS2, NKX3-1, BST2, PTN, S100A16, TMEM213, MUC13, CEACAM5, KRT6A

Column: 41598_2021_91742_MOESM4_ESM.xlsx-mild_mix_male-ctl_vs_mild_mildEx_all; 41598_2021_91742_MOESM2_ESM.xlsx-mild_mix_male-ctl_vs_mild_mildEx_all
Caption: are the unique DEGs in either E and A sub-phenotypes of COPD (see Table **S4**)  Supplementary Table S4C
Genes (111): TFCP2L1, SERPINB7, PIEZO2, CYP2A13, SNTB1, NDNF, MGP, PRR4, SERPINB2, ADGRF5, PTGFR, CYP2F1, LTF, FABP6, C16orf89, PPP1R18, FGFBP1, SCGB3A1, EFEMP1, MUC4, CA12, CXCL8, TCN1, SLA, FMO2, GSTA2, CES1, KRT13, OSBPL6, FHOD3, SAA2, LCP2, MSLN, IER3, CCDC81, IRAK3, DPYSL3, SLIT2, MAOB, FKBP5, TP53INP2, PNMA8A, WIPF1, SERPINA3, IRS2, WSB1, SLC26A2, ATP6V1B1, SCARA3, IFIT3, CLDN8, KRT6A, JPT1, COXFA4L3, IL1RN, PROS1, NKX3-1, MARCKSL1, PSCA, C14orf132, TMEM213, SEC14L3, DNAAF8, S100A2, UPK1B, DPP4, APBB1, BST2, SOCS3, HSD17B13, IDO1, FUT3, MIA, ASTN2, SLC23A1, SLC5A8, FOLR1, METRN, IFITM2, SERPINB4, CLU, PTN, CEACAM6, TNFRSF1B, S100A16, TNC, CORO2B, AZGP1, SAT1, MFSD2A, ECRG4, SGK1, MUC13, LMO3, SAA1, CYP1B1, BPIFB2, CLDN10, MXD1, FXYD1, SERPINB5, ISLR, GBP5, CEACAM5, GAS6, CARS1, SCGB1A1, PTAFR, PARM1, TNS3, RARRES1

Column: 41598_2021_91742_MOESM4_ESM.xlsx-mild_mix_female-ctl_vs_mild_25; 41598_2021_91742_MOESM2_ESM.xlsx-mild_mix_female-ctl_vs_mild_25
Caption: are the unique DEGs in either E and A sub-phenotypes of COPD (see Table **S4**)  Supplementary Table S4C
Genes (55): FHOD3, S100P, KIF19, TTC16, SERPINB5, CLDN8, MUC5AC, GSTA2, BPIFB1, CYP2A13, ATP6V1B1, CYP27A1, LYPD2, CEACAM5, AKR1C2, CLDN10, MT-ND1, CCDC81, TST, HSPB1, HHLA2, PARM1, SLC5A8, SCGB1A1, GALM, HSD17B13, MT-CYB, TNS3, DPYSL3, SAT1, GALNT6, MT-ATP8, CYP2F1, FAM107A, LTF, ADGRF5, CXCL8, MSLN, LMO3, PTGFR, CD44, IRAK3, MSMB, TNC, KRT23, PLPPR3, SEC14L3, CYP1B1, ECRG4, UPK1B, MAOB, DGCR6, FUT3, CEACAM6, PSCA

Column: 41598_2021_91742_MOESM4_ESM.xlsx-mild_mix_female-Unnamed_8; 41598_2021_91742_MOESM2_ESM.xlsx-mild_mix_female-Unnamed_7
Caption: are the unique DEGs in either E and A sub-phenotypes of COPD (see Table **S4**)  Supplementary Table S4C
Genes (17): ELFN2, BHLHE41, CD109, CDH26, GPT2, SNTB1, SAMD15, ATP10B, CEACAM5, DPP4, MFSD2A, AGPAT4, GALNT7, KLHL6, AP2B1, PTPRH, CA12

Column: 41598_2021_91742_MOESM4_ESM.xlsx-mild_mix_female-ctl_vs_mild_50; 41598_2021_91742_MOESM2_ESM.xlsx-mild_mix_female-ctl_vs_mild_50
Caption: are the unique DEGs in either E and A sub-phenotypes of COPD (see Table **S4**)  Supplementary Table S4C
Genes (82): HK2, LLGL2, MT-CO3, ANXA3, S100A14, PROS1, SERPINB5, ADGRF5, GALNT5, SLIT2, CD44, LTF, WNK2, CYP1B1, SACK1D, WNT5B, KDELR3, TNS3, ORAI1, INTS1, UNC93B1, ZDHHC1, PPP1R16B, SLC26A2, CEACAM5, PFKL, FHOD3, ASTN2, SERPINB7, DSC3, UPK1B, XAB2, PLPPR3, ZG16B, FGFBP1, HSD17B13, TFCP2L1, SEC14L3, TMEM178A, CCDC8, MTHFD2, METRN, IL1RN, MT-ND6, SCGB1A1, MT-ND2, PDLIM4, SERPINB4, CYP2A13, CLDN10, PITPNM1, SPEF1, SRGN, KCNA1, MUC5AC, TCN1, FUT3, DPYSL3, PARM1, MT-ND1, CA12, DEGS2, GAS6, SCAF1, CORO1C, CLDN8, IRAK3, ITM2A, CEACAM6, TNC, SLC5A8, SGK1, PLEK, AQP9, S100P, ATP6V1B1, MSLN, NEK6, CXCL8, AKR1C2, HSPB1, SERPINA1

Column: 41598_2021_91742_MOESM4_ESM.xlsx-mild_mix_female-Unnamed_16; 41598_2021_91742_MOESM2_ESM.xlsx-mild_mix_female-Unnamed_15
Caption: are the unique DEGs in either E and A sub-phenotypes of COPD (see Table **S4**)  Supplementary Table S4C
Genes (22): SERPINB8, ZNF703, ASTN2, ARRB1, GPT2, DPYSL3, CA12, FXYD6, SLC41A1, SDK1, LRPAP1, EFNB3, SCARA3, CLU, ITM2C, TCN1, EPHX1, SRPX2, MFSD2A, CD109, PTPRH, FHOD1

Column: 41598_2021_91742_MOESM4_ESM.xlsx-mild_mix_female-ctl_vs_mild_75; 41598_2021_91742_MOESM2_ESM.xlsx-mild_mix_female-ctl_vs_mild_75
Caption: are the unique DEGs in either E and A sub-phenotypes of COPD (see Table **S4**)  Supplementary Table S4C
Genes (107): CA12, TIMP3, SEC14L3, GBP5, MXD1, TM4SF1, BPIFB2, S100A8, SRPX2, MX2, CEACAM5, SLC39A8, IDO1, IL1B, CCDC8, S100A14, SAA2, HCLS1, FKBP5, CFB, CLDN10, ALS2CL, FHOD3, FOLR1, DPYSL3, SAT1, NEK6, SERPINB5, FKBP11, BIRC3, UNC93B1, DSC3, TCN1, S100A2, CEACAM6, S100A16, SAA1, UCHL1, TLR2, KRT6A, MT-ATP6, SERPINB2, VGLL3, ITGA6, PARM1, IRAK3, ZNF853, FUT3, HK2, BCL2A1, LTF, SLC5A8, GALNT5, AZGP1, MT3, DEGS2, PPP1R16B, ANXA3, SERPINB7, FGFBP1, ATP6V1B1, IL1RN, TIMP4, PILRB, CD44, AQP9, ADGRF5, MT-ND1, SGK1, GABBR1, SLC26A2, CXCL9, CAPS, CLDN8, GPX2, DUOX2, CYP2A13, WNK2, PRR4, CLU, PLPPR3, EPB41L2, GALNT7, MSLN, PTGFR, GPT2, CXCL8, CSTA, MTHFD2, MT-CO3, TNC, TFCP2L1, PSCA, UPK1B, MT-CO1, NAMPT, AKR1C2, SCGB3A1, HLA-DRB1, KDELR3, SERPINB4, HSD17B13, MT-ND5, UBD, SRGN, COXFA4L3, CYP1B1

Column: 41598_2021_91742_MOESM4_ESM.xlsx-mild_mix_female-ctl_vs_mild_all; 41598_2021_91742_MOESM2_ESM.xlsx-mild_mix_female-ctl_vs_mild_all
Caption: are the unique DEGs in either E and A sub-phenotypes of COPD (see Table **S4**)  Supplementary Table S4C
Genes (184): SERPINB5, ARRB1, SAT1, AP2B1, BIRC3, AQP9, CEACAM6, IL1RN, HLA-DRB1, GPT2, SPEF1, TIMP4, CLU, PITPNM1, CD44, MT-ND5, S100P, ZDHHC1, SLC5A8, VGLL3, CAPS, ORAI1, TCN1, MT-CYB, BCL2A1, ZNF703, INTS1, MT-ATP8, EPB41L2, MT-ND6, SCAF1, GALNT5, SERPINB4, MTHFD2, KIF19, PDLIM4, MFSD2A, WNT5B, HCLS1, ITM2C, ELFN2, SRGN, DSC3, PROS1, CYP2F1, DEGS2, CXCL9, LTF, CD109, PARM1, MT-ATP6, WNK2, COXFA4L3, MUC5AC, TTC16, PILRB, MSLN, CSTA, CCDC81, CORO1C, EPHX1, TIMP3, ZG16B, SERPINB7, CCDC8, DPP4, AGPAT4, GBP5, AKR1C2, ASTN2, TST, MT-CO1, ANXA3, ECRG4, MX2, DUOX2, LRPAP1, HHLA2, MAOB, FHOD3, PPP1R16B, S100A16, UNC93B1, HSPB1, GSTA2, SLC41A1, SACK1D, GABBR1, KDELR3, MT3, S100A14, GPX2, MXD1, UBD, SEC14L3, LMO3, KLHL6, NAMPT, SAA1, MSMB, CYP27A1, ATP6V1B1, FKBP11, CEACAM5, SAA2, NEK6, CXCL8, KRT6A, TMEM178A, SCGB3A1, TNC, TFCP2L1, ATP10B, PTGFR, FOLR1, CLDN8, S100A8, PTPRH, SCGB1A1, SAMD15, SGK1, EFNB3, GALNT7, MT-ND1, PLEK, SERPINB8, CDH26, DGCR6, SERPINA1, SCARA3, FAM107A, SDK1, SLIT2, TNS3, BPIFB2, FKBP5, PRR4, BHLHE41, FGFBP1, AZGP1, FXYD6, SLC26A2, HK2, MT-CO3, S100A2, GAS6, ITGA6, METRN, CLDN10, MT-ND2, KCNA1, UPK1B, LLGL2, ALS2CL, CYP2A13, XAB2, GALNT6, CA12, SRPX2, BPIFB1, KRT23, ZNF853, LYPD2, IDO1, SLC39A8, TLR2, PLPPR3, ADGRF5, IL1B, ITM2A, TM4SF1, FHOD1, UCHL1, SERPINB2, CYP1B1, SNTB1, PFKL, HSD17B13, IRAK3, GALM, FUT3, PSCA, CFB, DPYSL3
